Gene lists read by software from the paper's tables and supplementary files (Rummagene). Names were converted to human gene symbols, whatever the organism studied; row order is not kept.

Genes (2117): TIGD6, MIX23, SMYD3, SFXN2, TRA2B, SLC38A12, KANSL2, CCDC18, TMUB2, PARD3, RCBTB1, ATG4C, EPC1, LRRC1, PACS1, EML3, ACSF2, PRC1, GRB14, PLXNA3, LARGE1, DCAF11, CAMK2G, MFSD12, HNRNPAB, ENTREP3, AP1G2, IFT56, CIZ1, ELMO2, GAS6, HMGCL, RPTOR, LACTB, CDIN1, SMPDL3A, RSRC2, GADD45A, ARHGEF25, CHMP7, MPDZ, ATXN2L, STAT2, ADAM9, INTS8, EFHD2, NBN, PPARG, TRIM9, NDUFAF8, PPP1R16A, HSCB, NOS1AP, AKTIP, SLC41A3, INO80E, ZNF45, PCOLCE2, BACE1, TRAF3, PPOX, HERPUD2, SAPCD1, NCAPG2, ZBTB44, DOK4, MORC2, PPP1R12C, DOCK1, PROSER3, DNMT3A, PRPF39, PTRH1, SLC12A9, SLC38A7, ARL13B, AP4B1, MTMR6, PGAP3, CEP170, ARID4A, SNAPC4, CPSF4, YOD1, AGPAT4, SPAG9, DBF4B, CDK16, NFATC2IP, SNX22, SUMO1, LLGL2, GBA2, CLUH, UGGT2, USP47, NACC1, GINS1, NBPF15, SHC2, CAAP1, TRRAP, RBM5, EYA4, CAMK2D, AGFG2, RANGRF, FBXO38, AVL9, AASDH, CORO1A, RPP14, TRAF5, BTN2A2, ZMIZ2, ADGRL2, CGNL1, GLI4, NASP, ZZEF1, CHD3, GANAB, TMEM216, PRKACA, FDXR, NEURL4, TM9SF4, TNRC18, IGFLR1, TCF4, MEIS2, CPSF1, KIF9, CASC3, GOPC, RMDN1, AGTRAP, FOXJ3, FLNB, COQ6, STK38, BRD10, B4GALNT4, WDR47, PLPP5, PISD, TMEM25, GUCD1, SLC25A23, PIP4P1, HAUS2, CENPN, TSPAN5, RALB, ARMH3, GGA1, SARAF, CTDSP1, EXO5, CHAMP1, BCORL1, NPAS1, TM7SF2, TRIM23, RFTN1, R3HDM2, SLC23A2, ARAP1, CRTC1, HPS4, ENGASE, PAFAH2, GON4L, MAST2, PCNX1, HSD17B7, ZNF326, SRSF4, NAGA, OGFOD2, SH3BP1, IGSF3, PTK7, SELENBP1, POFUT2, DUS3L, HDDC3, ADPRM, KANK1, KIZ, KPNA5, EGFL7, CDK9, TBCCD1, SMAD4, SNX5, NRDE2, NIF3L1, EIF2AK4, KIFC2, PRICKLE1, GK, RNPC3, ZNF287, NR3C1, CAMSAP1, PDE6D, ARID5B, FBXL20, MRPS27, DLG5, TBC1D22A, GALNT7, GORAB, FGFR1, PLXND1, TAF1C, AHI1, NAA60, TENT4A, SMOX, KMT2E, MED19, STRADA, SPRED2, HDAC7, CIT, AUTS2, SHPRH, CCDC88A, OTUD3, PHF12, SLC2A8, CENPX, ARFRP1, B4GALT4, DENND4B, SLC33A2, ZNF485, LARP1B, FBF1, FARS2, DNA2, ARFGAP1, SORT1, TBC1D23, ZC3H14, SNRNP48, LARGE2, NUMB, EME2, VCPKMT, UNC45A, TMEM102, DYNC2H1, ANAPC4, PHKG2, DNAJC6, ARHGAP8, ZSCAN2, TPGS2, ALG3, GRB10, CADM1, PDPK1, ZCWPW1, PLAAT1, CDK19, FAM135A, XYLT2, VIPR1, MBTPS2, LDLR, CLK1, QSER1, TMEM209, IFT88, CYB561D2, TESC, WDR53, PSME4, ZKSCAN5, TOP3B, RIF1, GDE1, NEDD1, MYCBP2, ZNF212, VARS2, BTRC, MAP4K4, TUSC3, USF2, PKP4, PKN3, SIGIRR, NPC1, ATL1, MAPK1IP1L, ANKZF1, CDKAL1, CIC, PTBP3, ODAD2, CCDC51, ESS2, SAFB2, HPS3, POLQ, PDE9A, SIPA1L1, CDON, POGZ, DGKD, NUP35, TTC39A, PRAME, COL4A5, TBC1D31, ALS2, PHKB, PRPF40B, CYP20A1, CORO7, TSPYL2, SLC16A10, ACSS2, TMEM201, EXOC1, CERS4, TTC23, PTPRS, KRABD3, PKD2, RUNDC1, ZSCAN12, SPATA20, ZIK1, HSPBP1, DEF8, HNRNPA3, GCAT, ZNF430, AP5Z1, LIAS, ZNF283, RAPGEFL1, MCM3AP, XRCC2, HEMK1, CES3, BRPF3, PCM1, GALNT10, AACS, PYGL, RBL2, IFFO2, DAB2IP, ZBTB48, IRF3, HYI, USP10, KHDC4, MYO19, VPS9D1, SECISBP2, API5, PRPSAP2, ARHGAP27, GPANK1, ARID1B, DTX2, SLC26A6, KIAA1549, LTBP3, GNPTG, FRMD6, CREM, DNAJC4, SH3D19, STK3, DHX29, ATXN7L3, ACSL4, UTP4, PPP2R2D, TRA2A, HOXB5, KMT2B, ACSS1, CEP250, CLASP1, ITPKA, NFX1, FAM111B, LRRC49, PTGES3, ATG7, C9orf85, NUP214, ZFP64, FAM13A, FKBP7, POC1A, PTCD2, C17orf75, ARHGEF10, RDM1, COPB1, GOLGA8A, CEP120, NCOA1, CEP76, EZH1, RNF150, MAN2B2, RARA, ZNF140, TDRD7, DXO, ATAD5, ZFP1, SCRIB, LGR4, ADNP, GRK3, FANCA, UPRT, ATXN7L2, TMEM8B, RPS16, TYK2, TRMT61B, PAN2, DPH7, UAP1L1, TTLL4, STXBP4, ADGRL1, PPIL2, DLG1, PCNX3, ABHD11, ADCY9, ZNF250, ZNF583, C1orf56, ARHGEF39, POLI, INPP5J, RRAGB, TTL, CLDN15, ZDHHC16, JMJD8, UIMC1, ESRP2, EFNA1, MYH14, TCEAL9, SASH1, PGBD1, LMCD1, CDCA7L, PRELID3B, GABBR1, MXD3, URB2, C20orf96, PCBP4, GSTCD, CDK3, NPIPB13, BRSK2, CLCC1, RPUSD3, TMEM9B, COX18, SLC39A13, LNX2, ZNF263, COASY, SNX11, TYW5, BMS1, HNRNPM, CECR2, CCDC125, DESI2, PRRT4, LRCH4, SCAF8, ANKRD16, CEP295, CD2AP, ZFP82, CELF2, STING1, PUM1, MAPK8IP3, PER1, BANP, TTC31, UBE2Q2, AKAP10, CENATAC, MTFMT, NOAZFP, GMPPA, PDAP1, CBX5, CALML4, MTMR3, ACVR1B, TUBB8, ATP2C1, ODF2, MTHFD1L, ACTR5, MEGF8, STAG3, DTNB, GPR180, LDHC, ATP13A2, FAS, TRPC4AP, ADPRS, MOAP1, LRBA, NUP88, DENND4A, MORC4, RPS6KB1, CD151, FHIT, CDPF1, MOSPD3, COG1, CSTPP1, LETMD1, DCUN1D2, CEP131, ZFAND4, TUBG2, SLC1A3, ANO8, USP30, WDR11, TATDN1, PXN, MACIR, CAPN10, UBAP2L, TRAPPC8, ZNF764, PCYT2, ZNF227, GRAMD1A, CSPP1, WDR27, DCAF12, AMBN, TEDC1, HECTD1, FANCG, TTC12, PREPL, RNF157, SRP19, DENND5A, ING4, C2orf76, SLC12A2, KDM6B, PRKAA1, EHMT1, TIAL1, EXOC7, IFT122, IQCC, CEP95, NSD1, SGSH, NR3C2, OBI1, TANGO2, L2HGDH, MRPL22, USP5, SMYD4, TEX9, ANXA4, DNAJB2, ATP5MK, SENP6, TMEM120B, CASP9, COL2A1, USP24, NSMF, CREB5, HDAC10, DDHD1, TUBGCP6, FNBP4, CHMP4C, TBK1, ANGEL1, VEZT, NFRKB, ZNF652, MAN2A1, ACTMAP, TLX3, PPM1A, LRIG3, FAAH, PLA2G6, DUS4L, DYNC2I1, DHX33, RSRP1, CAPN15, PRMT9, RC3H2, RGS7, SUPT3H, PNPLA6, PDIK1L, PPARD, ICAM5, STYX, C19orf12, EDEM1, NDUFC1, HEXD, ABI2, USP45, KIF3A, APTX, ARHGAP21, CAMK2B, MYLIP, SYNGAP1, COG6, TRAPPC14, TRIM68, ZKSCAN8, ENKD1, IBTK, GPAT3, HNRNPH3, AKAP9, EPHA7, CLCN2, PHF1, PLK4, KLC2, VWA8, TP73, ZNF177, FASTKD1, FBRS, MT2A, PCNT, RPS6KA5, POLG, B3GAT2, AMBRA1, NUBP2, TTC17, TEAD1, CDK11A, DPY19L4, SREBF1, GIT2, TPCN2, SLMAP, PSEN1, GPATCH8, SLC25A21, PLCE1, TEPSIN, DENND11, CNOT4, FBXL5, APAF1, UGT8, USP19, RPGR, ADCK1, STK4, SDCCAG8, SCML2, ZNF75A, PHYKPL, TRABD, LAMB2, SOX13, ENTPD4, FYCO1, CEP192, SLC16A14, MCC, ATP13A3, BPTF, POLD1, FCHSD2, IFI35, AP2B1, SAAL1, SCAMP5, CEP112, SMAD6, TSPAN14, GAMT, CRIM1, KIF5A, SLC16A13, TDP1, PDXDC1, TEX10, ANKRD18A, SAMD4B, ZNF595, AP4M1, RTKN, NAPRT, SGPP1, WDHD1, EPHA2, ZNF175, ELAVL2, LAMA3, TMEM94, IFI27L1, TOP6BL, AGO1, EXTL2, CIP2A, PLXNA2, TMEM64, ZCCHC14, NAAA, VPS26B, TACC1, TENT2, DGKH, OSR2, TBC1D7, MAP4K5, SLC30A7, THOC6, AKT1S1, FAM193B, DGKE, TNFRSF12A, DENND4C, CHD1L, POLR1H, KMT2C, R3HCC1L, EIF4A2, FBN2, ELOF1, MBD4, TSC2, OPTN, CNNM4, TPCN1, ARAF, ANKRD13D, MORF4L2, SLTM, MIB1, RNF216, CASP8, HSF4, CUX1, HROB, PCSK7, DGAT1, ACSF3, MSH3, PIGB, SLC30A6, TCF12, APBB3, PMS1, DMAP1, STX16, ZNF33A, TONSL, NDUFAF5, MET, RMI1, SLC37A4, ATXN3, MINPP1, MAN2A2, UBAP2, FANCI, ATG2B, PRDM5, SLC7A2, DEDD, NKTR, USP13, SLC25A17, KAT6B, YAP1, FBXW9, ARHGAP33, SMAD9, PTK2, NEK9, MTMR4, STRIP2, SMIM30, TIAM1, PRMT5, NEDD4L, AGO4, ZNF345, PIR, SFI1, CCDC134, SENP5, SGPL1, NDUFV3, ZNF592, PGS1, FMNL2, TTF1, SYPL2, CPEB1, ZNF707, ZNF446, FAR2, GPKOW, GPD1L, IVNS1ABP, HYCC1, FBXO33, METTL22, P3H1, MTFR2, MAP3K6, PLEKHG2, EPHX2, ABRAXAS1, BAG6, CARD19, SRSF6, DDX27, BLTP1, KLC1, UNK, ZNF232, INPP5F, LRRC34, TBC1D22B, ADAR, RHOU, C5orf34, TOM1L2, MVK, RBCK1, PAQR4, ZDHHC8, FRYL, SEC24A, CPT1B, FAM120B, ASB7, TBC1D17, ZNF362, CYRIB, ZNF133, BBX, MORC3, WHR1, XPR1, SYNJ2, SIPA1L3, ACAP3, SLC39A4, ZNF688, TM7SF3, IRAK1BP1, AKAP17A, TTLL3, TAF5, LZTR1, DHX34, KDM2B, IKBIP, FHIP2B, DMPK, IQGAP3, WASHC1, NT5C3B, C17orf58, ELMOD3, RBPJ, SETD1A, ZNF566, MED12, MAP6D1, SERTAD4, COMMD10, NAPG, ABCA3, TFDP2, MSH5, BLTP3A, PHF19, OGDH, CFD, TSEN2, CDC25C, POGK, LIX1L, YLPM1, EHHADH, DNM2, RAB3IP, ZFPL1, IMPA1, MAN2C1, PITPNM1, PARN, CEP43, DHRS11, FLT4, ASPH, FKBP14, LONRF3, NEMF, ERBB2, LAMA5, MAMDC4, RPS6KA4, ZNF217, SAMD11, BCAS4, RHBDL1, WDR20, DAGLB, RBM25, GPR137B, ZCCHC17, MEIS1, RFX1, ACADM, STARD10, KDM6A, BEND7, STK36, DHX35, CELF1, UNC13B, SLC38A9, PSTK, EVI5, BRD9, AKAP11, PTER, SLC15A4, UBR4, WDR35, ZNF606, SETDB1, OBSL1, MFSD1, ZNF839, PCGF2, DIP2A, MCIDAS, TP53I13, STK16, RBM19, ROR2, E2F8, PTPRF, MAP4K1, BID, ATRX, INPPL1, ZNF274, FUBP1, CALCOCO1, LIN7B, CROCC, PCID2, RADIL, SPATS2, KAT14, DENND3, EZH2, NIPA1, NCDN, SHC1, PCF11, MRM1, CC2D1A, LONRF1, RBM12B, RPL22L1, TMEM135, CCNL1, EFCAB7, DCAF17, RHEBL1, DOLPP1, MYO5B, IRF1, PITPNA, RAD9A, GEMIN8, KLHL18, TSPAN17, BTBD3, NTAQ1, CFAP119, TWNK, ZNF397, REXO1, ZNF200, PKD1, ARHGEF11, BET1L, DUSP16, HACL1, MED17, PNPLA8, PRELID3A, PPM1K, ZNF558, HGH1, COMTD1, PGGHG, SLC38A10, PRKCSH, RNF31, PIP4K2A, ABCC10, ZNF195, FOXRED1, FBXL15, FBRSL1, ENOX2, ZNF711, TRIM16, KDM4C, LRRC20, C19orf44, RGP1, UBE2E3, ATR, CLCN6, RPAP1, ADCY6, SLC27A3, B4GALT3, KTN1, PARP12, HOOK1, PEX7, SERAC1, DPY19L2, GATB, DMXL1, MORN1, LRRC57, SNX25, RHBDD3, PRMT1, GATA4, HMCES, PCSK5, CLK2, POC1B, D2HGDH, ZSWIM8, INSR, SH3BP2, CCDC142, CARMIL2, INTS2, PARP11, FLAD1, PTMA, SLC44A2, COQ8B, ERO1B, GORASP1, PARP2, DDX55, SMARCAL1, OARD1, EEF1D, RMND5B, OSBPL5, ZFYVE19, TOM1, H6PD, SLC6A6, TOB2, PDPR, VPS16, ZNF638, AGBL5, FOXP4, PARPBP, WSCD1, PDIA2, SBF1, BMP1, ADA, NBEAL2, SMG1, TADA2A, AP5S1, PSAP, RGS14, EP400, POLL, ZNF431, PRELID2, PNKP, FZR1, WT1, EIF2D, SACM1L, NINL, SLC41A1, ZMYM3, MCM9, SEMA6A, ZNF426, ACD, PIEZO1, ACAD8, STK39, PLPP1, ITFG2, ATP5MJ, HID1, TBC1D25, CKLF, SEC24D, ALDH16A1, RYK, SMURF2, XPC, CUL9, MTMR14, UPF3A, CDAN1, RHBDD1, XPO4, ANKFY1, ALG9, ETHE1, PSIP1, TEDC2, ZDHHC6, PLEKHM1, TLCD4, UBE2F, SLC25A22, ENOSF1, SARM1, CEP164, PKM, SLC67A2, P4HA1, METTL26, ZKSCAN4, ALDH4A1, SFSWAP, ELOC, GEN1, SH3YL1, LGALS8, OSGEPL1, MARK1, NADK, KHNYN, AMPD2, F11R, MKS1, RPS6KL1, MST1, BRD8, ZNF251, BCLAF1, SMIM7, DUS2, PHF11, SMIM29, POMT1, ABHD3, TRAK2, CENPI, SLC25A27, MTA1, FN1, GIGYF1, TRIP12, PPIG, DPAGT1, AP1G1, CDADC1, THG1L, ZMYM5, SYVN1, ZNF829, ZNF585A, PCYT1A, TMEM120A, TSACC, GLMN, GOLGA4, ZBTB24, CNOT8, CENPQ, NETO2, BMAL1, MADD, CD46, ANKS6, BLTP3B, TICRR, USP20, PPP1R13L, BICDL1, FRMD8, NLRX1, EBF3, CAMSAP2, ARVCF, ATG4B, LMBR1L, INPP5B, MGRN1, ZNF692, SLC12A4, MAGI3, PIK3C2A, ICA1L, DECR2, MAPK7, TARBP1, KDELR3, RIPK2, ABCC4, CHKB, SLC30A5, ERBIN, TECPR1, DNAH14, SMNDC1, HDHD2, TMEM175, YDJC, ERCC2, TRMT10A, EPB41L1, LTN1, SRCAP, CAMK2N2, FUZ, ZFYVE21, BRAT1, NBAS, CAD, OSTF1, FBXO4, HEATR3, NEK7, CAV2, PXMP4, TNK2, EPB41L5, FHOD3, TRIT1, NOP58, LDAF1, MIB2, CLK3, ZNF7, CHN1, TBC1D12, LRRC45, PIDD1, TRMT2B, NAGLU, NARS2, BRIP1, GNAL, SMG7, PDIA5, NR2C1, EYA3, UGCG, FASTKD4, BORA, MYD88, RUFY3, NUDCD2, SLC25A20, MTF2, TMCC1, FCSK, SPPL2B, SLC35E2B, PGAP2, NPEPL1, ROGDI, IAH1, MND1, PPHLN1, OGG1, TMEM170A, ADPGK, CDK10, DGCR8, ILK, GABPA, PHF2, SHROOM1, SOCS4, LCLAT1, KLC4, CYBRD1, LUC7L, MANBA, MPHOSPH9, RPS15, GGT7, SCIN, PNPLA3, TUB, AIRIM, FBXW5, PPP1R11, G3BP1, ZGPAT, ZNF512B, WNK2, TUBGCP4, ADGRB2, TAPT1, GOLGA1, ITSN2, ADGRB1, RECQL5, CNTLN, FAM219A, SLC22A23, EIF4B, ZNF599, ATP8B2, MMS19, UBFD1, ZNF207, EXOG, TRMT44, ZNF280D, GMPR2, TSEN34, CASP6, RECQL4, PDE10A, KATNIP, VIPAS39, STAU2, NCK1, DAZAP1, DCAF1, MDGA1, DOCK7, THOP1, ZCCHC2, AREL1, ABTB2, DNAAF10, LMX1B, SRRT, ZNF883, CAMSAP3, CDC16, GPBP1, TDRD3, EDEM2, DOT1L, C9orf72, RNF44, ZNF354A, KIF13A, NCOA6, TOMM40L, PALS1, TAF1D, BCL2L11, EWSR1, TRAPPC13, ALDH6A1, ANKS3, TRAPPC6B, PYCR1, MBNL1, STXBP3, EBF2, PARVB, USPL1, TCF25, FAHD2B, PML, PDE8A, NR2C2, DDX31, NOP14, TRIM11, MLLT6, RAB2B, SLC43A1, GPAA1, MLLT10, ARHGAP44, NPEPPS, FAM169A, HEBP1, ANKIB1, HACE1, PIF1, WDR81, SH2B3, USP37, SPTAN1, MKNK1, MEF2A, DYRK4, CIAO3, NAA35, NXPE3, TAF4, DDIT3, SLC39A11, DGKQ, FAM3A, RESF1, SLC35F6, NOL6, RECQL, HECA, SLC68A1, HAGH, HELQ, PBX3, RSU1, HECTD4, ITGAE, LSM14A, WRN, PCDH7, LIME1, RHPN1, ZNF398, MAPKBP1, TRMO, CRELD1, GTF3A, SLC35B4, CAMTA2, RBIS, PTPN18, DLX4, PLXNA1, APPL2, SIRT3, BCS1L, BRAP, WDR37, ATG10, RUSF1, AKAP12, PPP1R7, WNK1, MUTYH, RPS4X, LSM14B, HTT, SSNA1, SLC9D1, FBXL4, ZNF568, TCF7L2, FBXO22, PDE4A, ZCCHC10, MPP3, LIPT2, ZFC3H1, RPL19, PTPN13, PXK, FLCN, B4GALT7, PCIF1, DPP8, ZNF780B, THUMPD1, WDR46, ZNRF1, FKBP9, FAM168A, POLR1B, SIK3, CASKIN2, PSTPIP2, LRRC37A, TNFAIP1, CHST8, SETD4, RTEL1, THADA, WHAMM, DMTF1, NGLY1, NFIB, GPAT4, CREB3L4, ZNF449, CREBZF, POC5, NAA16, PDZRN3, NCOR2, MAP4, FNBP1, FOXN4, MTCL1, SMOC1, MMS22L, UBR1, ZER1, SWI5, IGF1R, EMSY, NDOR1, MRTFA, GSTT2B, RAB11FIP4, MFSD2A, ZDHHC17, FBXL6, TOR2A, PHLDB1, MAGI1, ARFGEF2, FHIP1B, SMC6, VPS11, COL4A1, APLP1, VTI1A, BRD1, NKD2, CCNG2, ST6GALNAC6, ULK1, NFYA, SCLT1, KANSL3, FXR1, DUSP5, CHTF18, ETNK1, ADGRV1, UXS1, CCDC57, CFAP410, POLD4, NOL8, AASS, CDC42BPB, SIRT5, PIK3C3, HDAC5, CYBC1, TBX1, PPFIA3, PATJ, R3HDM4, DCLRE1C, NDUFAF1, ACAD10, CREB1, SLC29A2, LMF2, FLOT1, SAFB, DRC4, MTR, TFB1M, PEX6, BBS7, FADS3, TM2D1, ZBTB47, SLC35A3, NEK3, RRP8, TRIM13, SMG6, PICALM, WDR90, TMCO6, NPHP4, SMPDL3B, EPHA8, SLC25A16, MBD6, PPP6R2, KCTD20, LRP8, ETNK2, CYP2R1, BAG4, RAD52, EIPR1, ARHGEF10L, CCND3, NEXN, RTL5, IP6K2, UQCC1, ABCF3, TARS3, ASCC3, ARHGEF17, KANSL1, TMEM131, DZIP3, CCNK, HMGB1, FNBP1L, WDR7, TOPBP1, PTCH1, HOOK2, LPCAT4, ZNF215, MARK3, HINT2, TMTC4, APBA2, ZNF222, KITLG, ABCB6, DENND1A, ANKRD13A, GBA1, ZNF653, SIDT2, NAGPA, YJEFN3, PCSK6, TRMT2A, STPG1, MYO1C, PPP1R37, SAT1, SCNN1D, TMEM86B, VAMP2, KDM1B, BAHCC1, TMEM9, ELF2, CRYZ, NEIL1, DDRGK1, EGFL8, AKT2, MYSM1, CCNT2, SCMH1, SEC61A2, RHBDF2, RANBP17, NONO, SQSTM1, KPTN, RHOBTB2, STX2, AARSD1, ST7L, MIGA1, PRKAG2, IFRD2, MATCAP1, ZBTB35, MAPDA, TRMT5, ACADVL, RBPMS, PRKAA2, ANO10, THOC1, JMJD7, HIP1R, CDC42SE2, BRSK1, RBM10, GCN1, PARG, PGAP1, NOTCH2, SLC20A2, PIGN, PPP6R3, MPPE1, SERPINH1, CEP89, PILRB, JPH1, SELENON, AFG1L, PCGF1, QTRT2, CLSTN1, SCHIP1, TNKS, STAT3, SGSM2, MBTD1, PPP2R5B, TRIO, KHDC1, SH2B1, DMTN, RBBP8, PLEKHA1, PCBD2, ARHGEF26, GUSB, FANCD2, RGL2, RPGRIP1L, CLK4, SNAP47, MYEF2, CDK5RAP3, SLCO4A1, KHSRP, ZC3H4, CDK13, PACS2, ISG20L2, KLHL24, ZBED3, C1orf159, EXO1, PRIMPOL, TXNDC11, UHRF2, LEF1, SINHCAF, POLM, HUWE1, MOCS1, PRRC2B, ENPP1, FAM229A, ZDHHC18, DBT, DMAC2L, PIGO, YIPF1, LDAH, PIGG, RNF185, RABGGTB, VAMP4, SAP30L, ZNF672, MAP3K3, LIMK2, LSR, SLC9A1, FAM53C, ZNF275, TDRKH, GRHL1, TXNIP, HERC2, CRAMP1, TUT4, PNPO, FYRD1, ADAM17, RSKR, ZNF335, COG5, ARHGAP10, IL17RB, USP21, ABHD16A, TOR1B, MED23, ESCO1, ZNF420, TSC22D2, ARRB2, GFOD2, LTBP4, SRGAP2, ABCD4, SMPD4, PPIP5K2, CYTH1, CRTC3, CD58, EML2, NEK8, DNM1, MYO18A, AGRN, CAMKK2, KMT5A, ST3GAL3, CREBBP, KRABD5, PIKFYVE, GPX8, RCOR3, CEP290, TTC3, BRCA1, LAMA4, SPIRE1, NOL9, KCTD15, ZNF444, ENOX1, ERFE, KRIT1, FAAP100, CLASP2, ASPM, FLNA, ADGRE5, ASIC1, CACTIN, ADAM23, USP40, ZNF530, TSC1, PLEKHB2, KLHL17, PPP2R5E, CCDC136, FAM184A, NME5, TEX261, UVRAG, SYP, SVIL, POLE2, RNF123, UCHL3, AMDHD2, DHX9, PABIR2, TBX2, BTAF1, SRSF10, KNL1, IKBKB, TRMT61A, TUBD1, RALGDS, MINK1, TEAD4, PLEKHG4, KIF26A, SMARCA1, TMEM63A, OCEL1, GOLM2, GUF1, ZNF281, SIL1, TBC1D13, TRIM24, DEPDC7, PCNX2, CUL5, OSBPL6, TMEM268, CENPP, CCP110, ZNF37A, AFTPH, DNM1L, FAM219B, MNX1, RBM39, IPPK, SLC25A24, SLC6A9, PDSS2, SETD1B, CNDP2, OGA, B4GALNT3, PDSS1, ORC1, SFMBT2, INPP5E, PRKACB, JADE2, ELOVL6, C2CD3, KLHDC9, ANKRD27, CTC1, ARMC9, HAGHL, DHRS1, P2RX5, CCDC14, ITCH, RSPRY1, FBXW8, PPP1R21, TATDN2, NME6, USF1, SLC26A11, NOL10, BECN1, HOXB3, IRF5, PKDCC, LRRFIP2, CENPE, NR1H3, NMT2, PHTF1, P3H4, MARF1, ASIC3, FRG1, PHKA2, ANKRD6, MRPL10, PDP1, CHD2, C1QTNF1, AAR2, MLST8, PC, CDKN2AIP, SLC25A40, ZFP90, TMEM63B, ODR4, ANKRD13B, RIC8B, KMT2D, DELE1, NRF1, FAM13B, SYK, PRKAB2, REEP2, PRICKLE4, ZYG11A, CABLES1, MRNIP, MYO5C, DUSP8, FAAP24, MCOLN3, ELAC1, RUFY2, CRYZL1, FAM76B, TMEM218, SYT11, PPP1R12A, ABCD1, EEF2K, CCNT1, NFS1, VPS33B, ERCC8, PRSS12, DALRD3, GNPDA2, ZSCAN25, JAG1, MYO9B, VGLL4, ZMYND8, ACACA, ZNF780A, SPG11, HBP1, DCTD, THUMPD2, MIS12, TRPM7, TUT7, WDR55, GPC6, SMO, SKA2, GSE1, TLX1, PMM2, ALDH1A2, LMTK2, ABCA7, HCN3, DCAF6, VPS13D, LTBP1, ACTR1B, HOXB4, PLEKHG3, TAB2, SGK3, MAPK14, PBRM1, RNF19A, BFSP1, ATG2A, FMN2, PALD1, FHOD1, GNB3, ZNF608, SLC35B3, DCAF10, ISG15, ZNF384, DMXL2, PHF20L1, FBXL12, ASAP2, FAM120A, TASOR2, PLEKHA7, ENOPH1, ARL6IP4, ERLIN1, FANCM, DDX49, MCOLN1, MAST1, ESYT2, ARHGEF4, ABCB9, STARD4, XYLB, LYPLAL1, PRKRIP1, MAPRE3, P2RX4, WDFY3, C2CD2L, HPS5, B3GALNT2, BCL2L1, MAPKAPK3, MTSS2, SLC29A1, ADAM11, SEMA4C, DAXX, PDLIM3, MIGA2, KIF21A, TC2N, HCFC1, ABCC5, ZNF527, BBS1, FGFR3, PPP4R3B, PTPRU, QRICH1, CEP78, REEP4, MTMR7, COPG1, TCTN1, PRP4K, NOM1, RPS6KC1, USP15, CTIF, CNTROB, ACADS, SAXO6, ODF2L, CCDC66, CANT1, INPP4A
Column: mmc17.xlsx-Table_S16-_AS_events-Unnamed_0
Caption: 0.05, n.s.: non-significant. Error bars represent SEM. See also Figures S5 and S6, and **Tables S16**  Table S16. Alternative Splicing (AS) analysis, related to Figure 6

Genes (141): POLR2A, RPL15, ERCC1, TMEM107, RPS4X, HSPA8, MMP26, HCK, HMGB2, HPGDS, ANKRD30BL, TAX1BP1, CANX, SYNCRIP, ZCWPW2, IRS4, DDB1, RPS3, MBNL3, NRXN3, HSP90AA1, CCNI, STEAP1B, MDM2, MAZ, NRXN1, DDX21, SGCD, ABCG1, RPL30, UHRF2, CTNNB1, HNRNPH1, ZNF664, CSMD1, RPS24, NTM, CHST11, RPL18, JUN, WDR74, RPL11, INO80D, BCOR, LRP1B, RPL4, STAT6, RPS16, PMAIP1, NUCLEOLIN, LSAMP, ZNF302, TMPO, RAPGEF6, RPL23, ADARB2, MAP3K15, AK5, RPLP1, TSPAN18, TKTL1, RPL17, URI1, KLHL23, EGR1, TOMM20, MCM4, HDGF, TOP2A, SAT1, SYCP2L, PATJ, DST, CELA2A, SEMA3E, DPP6, RCC1, KPNB1, AGAP1, SLC22A16, EIF4A2, RANBP9, NUCKS1, CORO2B, NLGN4Y, GNAS, ABCA8, PRKG1, SPTBN1, HNRNPA2B1, PABPC1, ZNF521, RBMS3, RASGEF1B, TIAM1, SLC30A10, CHRM2, PBX3, NPAS1, GPC4, ESRRG, STMN1, PRRC2B, LRMDA, UNC5D, CPNE4, EEF1A1, KANSL1L, NXN, RFLNA, HEXB, AGBL1, LPP, RPSA, RACK1, GAS2, ATP1A1, NHS, EEF2, MIB1, ZPBP, TMEM132D, EXTL3, KLHL15, PRKDC, STPG2, RBFOX1, RAPGEF4, ACOT9, RUBCNL, RPL3, ACTN4, RPL5, RPS21, HSP90B1, MEIS2, DSCAM, TSC22D3, NXPE1, PIN4, CDH18
Column: mmc12.xlsx-Table_S11-_G3BP1_N_cells_NaAsO2-Unnamed_7
Caption: HEK293 cells with or without NaAsO2 treatment (Figure S3C; Tables S8, S9, S10, and **S11**)  Table S11. iCLIP peaks of G3BP1 in N expressing cells treated with sodium arsenite for one hour, related to Figure 4

Paper: PMC8642831 (part 1 of 8)
